Paper: PMC12061250
Source: Rummagene, which extracts columns of genes from supplementary tables. Genes are given as human symbols even where the study used another organism, and not in the table's order.

Column: ADVS-12-2412515-s001.docx-2-Human
Genes (11): CD163, CD86, IL17A, IL4, ITGAM, MRC1, CD4, FCGR1A, CD68, CD14, FCGR2B
